Source: Rummagene, which extracts columns of genes from supplementary tables. Genes are given as human symbols even where the study used another organism, and not in the table's order.

Genes (14): FASLG CCL2 RETN IL10 LCN2 YWHAZ TLR4 IL6 ADM CXCL8 TLR2 PLAUR HPRT1 GAPDH
Column: pone.0110678.s002.docx-0-Target
Caption: performed in a total volume of 10 µl, comprising 37.5 ng of each primer (**Table S1**)  Primer sequences for qPCR expression analysis. (DOCX)  Click here for additional data file

Paper: PMC4208806
